Paper: PMC4595296
Gene lists read by software from the paper's tables and supplementary files (Rummagene). Names were converted to human gene symbols, whatever the organism studied; row order is not kept.

Column: pgen.1005520.s011.docx-0-Table_S5_Glycogen_metabolism_gene_regulation_in_KIRC_KIRP_and_KICH_kidney_tumors
Caption: animals reduced but did not fully suppress the increased resistance conferred by flcn-1 depletion (**S5A Fig**)  Glycogen metabolism gene regulation in KIRC, KIRP and KICH kidney tumors.(DOCX)  Click here for additional data file
Genes (11): GYG1, GYS1, GYS2, NR1D1, PGM1, PGM2L1, PHKG1, PHKG2, PYGL, UBA52, UBC
